Paper: PMC11343251 (part 1 of 2)
Gene lists read by software from the paper's tables and supplementary files (Rummagene). Names were converted to human gene symbols, whatever the organism studied; row order is not kept.

Column: media-4.xlsx-iGlut_all_sig-Gene_name
Genes (2167): RAB36, GDF15, KLHDC3, INPP5F, SPRY2, PARVA, FBXO6, CHRM2, CMTR1, SLC25A44, MAPRE1, FABP6, SMIM14, TAPT1, PGAM1, TCERG1L, PCYT2, GFRA2, ZDHHC23, TAGLN2, MT-ND4L, PLEKHB1, KLF3, SMAP2, CHAC1, SCRIB, DCP2, HIPK3, CCDC57, SEZ6L2, RPS8, DCBLD2, TMEM131L, MSC, ABLIM3, UQCC1, CCDC88C, SETD7, PRLH, BACE1, PCYOX1, PHLDA3, DYNC1I1, RPL6, WARS2, TLX1, FAM131B, DDT, CSDC2, ARK2C, TVP23A, GRINA, PID1, ROCK2, PTPRD, KCND3, WDR33, DNHD1, SEC63, SNX29, RIC8A, ACTG1, TP53INP2, FN3K, PGAP4, CD63, HSPA8, RNF44, COPS9, NAB2, FAM216A, SYT1, ANKRD40, CENPB, ZDHHC5, ELOVL4, CALM3, TSPAN17, TNFSF9, PPP1R9B, BTRC, ESYT1, FAM174B, SEMA4F, SVOP, SF3B1, COPS4, FKBP1B, R3HCC1, CACNA1E, NUDT3, KCNJ12, CORO1A, ZBTB7C, PTMS, SEMA3E, GOLGA8A, PYGO2, XPO7, RNH1, SEPTIN8, MPHOSPH8, DNAJC15, FAM120A, KCNK10, SLC75A1, FDFT1, HOXB5, PCDHA2, DMAC1, NEURL1B, MARCHF2, NCDN, EXOC2, CRADD, GDI1, DEF8, SHC3, RPS6, SLC9A9, NRGN, C2CD4C, XPOT, EIF4EBP2, LGALS8, ARFGAP2, TRPV2, SPNS1, MGAT4C, TMEM229B, GOLGA4, GNAI2, PELI2, TRIM36, XRCC5, ENO2, RCC2, MT1F, CLIC2, PCDHAC2, DAD1, MAGEE1, CSK, RTL8C, CTNNA2, ST6GALNAC5, UBFD1, DISP2, MAP2K6, RAMP2, NRP1, JUP, FREM3, SYT7, EPHB1, KIF4A, OGFRL1, SPAG9, FARSB, TMEM275, TMSB4X, RPL24, ZNHIT1, KRT8, EPB41L4B, VPS25, DUSP12, RAB3D, TMEM51, ASNS, ADISSP, FASN, GDPD5, ADCY2, SELENOI, ERV3-1, HDHD5, UFD1, RPN1, LSAMP, GAL, SALL2, RTN3, TPBGL, KANTR, TMCC2, KLF9, WSB1, PKP4, PLOD1, RUNX1T1, GALNT2, TMEM98, ATF3, CDH7, DLL3, GRIA2, ACSS2, OCRL, IQSEC2, NRDC, DTX4, TMEM14A, TUBB, ZNF22, CAT, ADM2, EPM2AIP1, GUCY1A1, PGP, SPRYD3, CELF4, DAP, FDPS, ACOT7, APC, KRABD3, SLC7A11, AJAP1, PJA2, TOPBP1, PCYOX1L, EIF4G1, TUBA1A, SEPTIN11, ZNF710, NT5DC1, PTPRB, MT-ND5, BEX4, CYB5R1, CACNB3, ZNF85, ITPA, SLC22A17, UNCX, GLP1R, CDC42, ALAS1, XBP1, ERH, CACNG5, PRKCA, SCAMP1, DPYSL5, RETREG3, NENF, FAAH, OTUB1, NAA38, MARCHF9, LHFPL6, MZT2A, TSPAN2, ANXA6, SCG2, ATOX1, ZFP3, PCDHGB2, KIFAP3, EGLN2, MDGA1, UBA1, ADIPOR1, TECPR2, PCDHA11, FSTL4, LAMP2, FAM184B, NPTX2, HARS1, ARRB1, SCRN3, DYNC2I2, ACTB, PCDHB9, CLDN6, ATP5F1E, BLOC1S3, SLC16A9, HNRNPL, ARF3, RAB9B, SAC3D1, ARL8A, CCNL2, CACFD1, ALDOA, TRIB1, ITGA8, LMO4, GRIK3, MT-ND3, DGCR6L, SHISA9, CFC1, ZNF436, TMEM167A, USP25, PMAIP1, FOXO6, TNS1, PREB, KCNJ9, C8orf34, EIF3I, TOX, GALNT10, SLC27A4, FNDC4, C1orf122, ZNF697, RPS29, TALDO1, RPAP2, G6PC3, PCDHGB4, PITPNC1, C20orf96, GOT1, SAMM50, RIMKLA, OR6Y1, FADS2, GREB1L, NRXN2, CNN2, SCAND1, VMA21, CCT3, TECR, ZC3H12C, FGF13, PRR5, CAB39L, YEATS2, SERPINI1, ATP2A2, LRRK1, LRRN1, AP1G1, LAMTOR1, HOOK3, SF3B3, BCAM, CANT1, MKNK2, KCNQ3, TMEM178B, HOXB8, GRIN2A, MED28, VWC2, PSMB4, FAM234A, SLC30A4, DRAP1, SESN3, MAPT, TGOLN2, DHX57, TARBP2, ACP2, LRRC24, CAMK2N1, MANEAL, NUDT14, CBS, CEBPB, HCN4, NHLH1, CELF1, ONECUT3, ELOVL2, YARS1, CNPPD1, DCTN5, FTH1, GAS6, LHFPL4, SQLE, ATP6V1E1, AKT3, ASB1, SYK, IGFBPL1, PCDH10, RABAC1, ARHGEF10L, SVIP, PARVB, TMEM50A, LANCL2, SYNGR3, NACAD, TUBA1B, RPSA, GALNT16, HSPA1B, HSPA12A, TES, WFS1, TNR, SIGIRR, PGM2L1, APLP1, PHC2, CALCB, USP21, SUFU, ZNF354C, ISYNA1, ULBP1, RFX3, ZYG11B, UQCRC1, GSTP1, RNF103, BNIP2, PLCB3, SPRY4, CACNG4, SESN2, SMPD4, CDC42EP4, LDAF1, AKAP1, CAMKV, GUK1, NEURL1, ZNF738, NSD3, RPL13A, ATP6V0B, GABARAPL1, TPD52, ZNF587, KIAA0930, S100A10, MPPED2, CBX1, UBE2Z, NPLOC4, ARHGAP35, STARD9, ZDHHC9, TRAK2, RNF130, RPL22, MT-ND4, CPLX2, STXBP6, MSRB2, COX7A2, PARD6B, MTURN, ATP5F1B, CSNK1G1, SRXN1, KCND1, FAF2, DDX27, AGO3, PLXNC1, RANBP6, BSG, PPP1R14A, PTMA, FAM20B, SNX12, RAB6B, SHISA4, SYT13, STX7, SURF4, ANKRD46, FEM1B, GRK4, CSRP1, SLC30A1, LYPLA2, DYRK3, MVD, CYP4X1, TAC1, MPDU1, CRIP2, WSCD1, CSMD1, SRGAP2C, CEP170, TMEM35A, KIAA1191, PTOV1, ST8SIA3, ZFYVE1, RAB3B, CHP1, SELENOW, FAT3, C3orf70, PLCXD2, SLC9A1, ST8SIA4, CKM, DSTYK, ZNF382, SHD, PLXDC2, QSOX2, DYNLL1, NES, VCP, RIMS3, ZNF626, GLB1L3, RAB12, UBP1, SPCS3, MSN, CDK14, SLIT2, DUSP2, RPL31, NELL1, SYN3, ALG9, OST4, ZCCHC18, HSPD1, ACAT1, FOXRED1, VPS18, SLC36A1, MTA3, KHDC4, TRIM2, GPR139, MEST, PSAT1, HPS6, TAGLN3, ACKR1, CNP, WDR75, KIAA1549L, DACT1, SYNJ1, PRRC2A, RTL8A, TMEM127, SYT3, LGI1, KLHL17, RORB, RTN4RL1, XXYLT1, ITPK1, MYL12B, MARS1, ADAM19, CNOT12, CHST3, PLEKHB2, DSTN, BEAN1, C1QBP, ALDH4A1, KIF5B, TUFM, SLC7A1, RPL21, SFPQ, WNT9A, CELSR3, VASH1, JRK, ERO1A, ATF5, PKIB, SV2A, PCDH11Y, SH3BP5, IRGQ, BAIAP2, C11orf87, PRDM8, DDIT4, TMEM151A, DERL1, CLIP1, VAPB, CNIH1, PBX3, HNRNPH3, DZIP1, RASEF, UBE2S, FAM86B1, PCDHGB6, SYNGR2, KIF5C, RPS6KA1, TMX4, ORAI3, RTN4, HSP90AA1, EML4, DRC9, TARBP1, FHL1, GGT7, PYROXD2, CIDEB, ME1, NOP58, SLC35A4, TBC1D13, SH3BP5L, RPL37A, DAGLA, SIAH3, PRKAR1B, NDRG1, EIF2S3, MBTPS2, GNG12, AKAP11, PNMA6A, BLCAP, VPS9D1, ARL6IP1, ARL6IP5, TTC39B, IFT22, ZNF891, CAND1, NKD1, MT-CYB, ATXN7L3B, FAIM2, MUL1, KAT8, NKAIN3, TOM1L2, YTHDF2, NKTR, CHLSN, INSIG1, SLC5A7, SLC60A1, MAPK1IP1L, LGI2, HOXD9, SKAP2, ISL2, SCRN1, XTBD1, SMPD3, RNF24, KLHL22, MGAT2, DOK6, E2F4, ARHGAP17, VIM, MSL1, MTPN, DCHS1, ESRRB, MAPK4, CLEC2L, GPR75, UBE4B, UBE3C, RPS14, CUL7, ANK1, ARL2, CALR, CHRNA4, GPR83, RET, EBF3, HRK, EBF2, NUDT15, MARVELD1, BZW1, PI4K2A, TSHZ2, RALGDS, AMPH, SLC24A3, RBM34, SLC1A4, TTBK2, RPS15A, BAALC, GPR85, DPYSL2, KCTD15, COL25A1, PRADC1, RAB11FIP4, B3GNT7, REEP2, TNRC18, RAPH1, PIRT, ARHGDIG, TEX261, GNB2, TRA2B, GABARAPL2, SMC1A, IGSF21, MAK16, SRI, NRIP1, GLT1D1, VAV3, GNAQ, CTC1, BRWD3, TUBB6, EIF4A1, SOX11, RORA, PTGR3, COL6A1, TMEM169, NPDC1, NTRK2, CCDC3, NHLRC1, CNTNAP1, ZNF778, ATCAY, HOXB4, POLR2L, HOXA1, TNC, PAFAH1B2, PCDHGB7, GPX4, POMGNT1, ECEL1, GAS7, SCD5, CLTC, FAM217B, PALM2AKAP2, RPL17, C1orf21, PCDH11X, SMCR8, ZNF451, COXFA4, TPM3, CNDP2, H1-0, WDR83OS, TRIB2, PPIL4, C1orf216, STX1A, TIMM10B, RPS4X, STS, PCDHA10, CERS6, ATP6V1B2, STMN4, C22orf23, RPL37, NGLY1, PPM1G, CREB5, PDZRN3, SEMA3A, NUAK1, RAB5C, NSG2, LGALS3BP, RPS3, MBD3, LRFN4, PIN1, PLBD2, GPAA1, EIF5A, EIF2S2, MSANTD1, NDUFB7, ARHGEF25, TLN2, PYGB, AKR1C2, COMTD1, TMEM132D, GPR176, NHLH2, SLC25A29, PRKAR2B, KLHL35, ATP6V0A1, RPS18, RPS17, SLC35B2, RFTN1, C1QTNF4, PDE3A, ANKRD34A, MORF4L2, RAB1B, PRKAR1A, RPS21, MCRIP1, PFDN2, PDZD2, SRSF2, PIGQ, SLC8A2, ELMOD1, PLEKHG2, NGRN, SNN, RCN2, PDRG1, HOXD1, TCEAL2, MLLT11, ZMAT2, RPL27A, SINHCAF, ABLIM1, SNRPN, ZNF397, DNAJA4, SLC8A1, DNAJC18, SLC61A1, ATP8A2, CPNE2, GLS, RTCB, TIMP3, APLP2, MPHOSPH10, YWHAG, GUCY1A2, CASTOR2, SCN2B, MAT2A, SCN2A, TMEM170B, IL13RA1, VPS13C, PRRC2B, ZC3HAV1, TRAP1, SAMHD1, TMED2, DTX1, ADCY1, PABPC1L2A, RNASEK, AP4S1, WBP2, NDUFS5, CETN2, CIDEA, DUSP5, KIAA0753, RPL4, HSPB8, MAN2B2, UNG, KCNJ5, PCK2, WDTC1, GNAO1, GPX1, SELENOF, KCNA3, KIF21A, VAX2, LMNB2, WDR44, SEMA4C, DYRK1B, RBBP6, ADH1C, NTM, PCDH1, KIFBP, JMJD7-PLA2G4B, IMPDH1, PTRHD1, PMEPA1, QKI, CST3, RELN, STARD4, MT-ND6, PRDX2, PDLIM4, ZNF385D, FNDC10, MARCKS, MAPK1, MT-CO1, ACAD8, KLHL23, SLC4A3, MRFAP1, DDAH1, FKBP8, ZNF326, MDH2, NCOR2, UBE2D4, SHISA7, NKX6-2, RRAGC, GOT2, ZNF776, NKIRAS2, H1-10, BROX, NIPA1, SASH1, SPTSSA, STMN3, NTRK3, IRX2, NISCH, DNAJC3, SAP30L, MET, CYP26B1, HCRT, COX6A1, FAM171A2, PDE4DIP, ADD2, IGF2BP3, PPP1R37, TLCD3B, C1QL3, CADM2, FAM43A, TBC1D3L, AP2A1, PAQR9, RBM3, PPP1R12C, LSM11, ONECUT2, ACTR1A, EIF4EBP1, IP6K1, HCFC1, SSBP3, UBL4A, NDST3, PPIB, RTN4R, AKR1C1, PAQR7, B4GALT5, HSPA5, EXTL3, PKM, SLC44A2, DCAF16, MAPK9, SMIM12, CXXC5, PHACTR4, GNB1, GNL3, PPP3R1, NIPSNAP1, CFL1, IRS1, GHRHR, HMOX1, REEP5, WDR82, LDLRAD4, RPS27, ARMH3, GTPBP2, SLC39A14, MTOR, CHD9, GSK3A, IGFBP5, AGBL4, SCRT1, EDC4, TELO2, NME2, RB1, LASP1NB, CSNK2B, ARHGAP22, POLR2A, CALY, SMIM13, TMEM201, AGAP6, QPRT, CTSD, PCDHGA11, ACOX1, BDP1, CA10, PXYLP1, OPRK1, GPD1, MSANTD4, KXD1, TPR, TXN, CD24, AP3M2, KBTBD6, SIAE, NFIL3, CABP7, COQ4, NCALD, ACTR8, POLR2F, FUT9, SYNGR1, RHOQ, ASIC2, PDP1, SUCLA2, SMG1, RABIF, SNX1, MINDY1, NHERF1, CTNNBIP1, POM121, ATP5ME, KLHL11, ATP5F1C, SDK1, TUBB2A, RPL15, GNAT3, UQCRFS1, PIK3CD, PHGDH, MN1, RGPD2, DNAJC11, ZNF835, UQCR10, GLRA2, ENTREP3, COLGALT2, PRR36, REM2, PPP1R2, MINAR1, SMG6, TBCB, B4GALNT4, FBXL18, HMGCS1, HS3ST1, KIF1C, ELFN2, SKOR2, ACAA1, TUBB4A, NR6A1, ZFP1, TSR1, ERG28, ARPC4, KLHL9, ZFHX4, MDC1, SHB, CHPF2, MAP3K13, NICN1, USP9Y, CYFIP1, ARHGEF12, PGD, NT5DC2, PCDHGC3, NLN, URM1, TPI1, GDE1, SSR1, MRPL41, VWA5B2, GAPDH, SH3PXD2B, CNTN2, SHPK, AURKAIP1, LHX4, ERAP1, ATP5PD, POLI, CCN2, UBE2QL1, DBI, TDG, FAT1, HPCAL1, GALNT18, BCORL1, KLHDC8A, SATB1, TSPYL2, TWF2, ST8SIA6, NRXN3, STT3B, TMEM160, ZFPM1, TP53I11, CCNA1, TMEM9B, RCN1, BIK, WDR47, WNT10B, GOLGA6L9, FNBP4, VEGFB, ACHE, HOXB2, TTLL11, PSME3, SEMA6C, PPWD1, HMX3, UGGT2, EIF2A, HGSNAT, TTC3, KLC1, LARP1, ITM2C, PTCHD1, RTF1, SH3BGRL3, PINK1, AGPAT1, PELI1, ADRA1A, CBX5, ATP6V0D1, NPM2, CRIM1, RPL35A, EXOC6B, USP37, TUBB3, DHX9, SHROOM2, PTPRM, PABPC1L2B, SORCS1, ODC1, C22orf39, SLC5A6, GANAB, CHST8, PLEKHG3, UQCR11, MAPK8IP2, AJM1, DOC2B, ARHGDIA, NAP1L4, TMCC3, PSMF1, PKD1, DUSP3, VHL, ZNF770, SOD1, VSTM2A, PCDHAC1, NELFCD, AGPS, RPL29, MSMO1, ACAP3, ADO, PCSK1N, IMPACT, NPIPA1, PDE1C, ZNF844, ASS1, DDX3Y, AP1M1, ATP13A2, TUBGCP2, CDH4, PAFAH1B3, MMP24, RND2, KDM4A, TSPYL4, SCAF1, BOD1L1, RAB27B, TANGO6, PPME1, ITGA3, BCAR3, ZNF814, HK1, PTBP3, ZZEF1, MED25, CMPK1, S1PR2, MRPL35, PIP4K2B, NPIPB5, GRK3, NWD2, CTXN1, RAP1GAP, RAP1A, SLC38A12, ABHD12, PSMB5, PPM1K, ITGA7, RBM20, MYD88, SHKBP1, HMGCR, DPP6, HOOK2, YWHAB, AP2B1, PALM, ADCY6, SH3GL1, PYGO1, ZER1, FNIP2, PDXP, NOMO1, TSEN34, ARF1, DBN1, MXRA5, RHBDD2, AP2S1, HOXB6, DCAF7, ANKRD55, NPTX1, LRRN2, PNPO, RPL7L1, RASGEF1C, RPS12, SS18, PCDHB11, EOLA2, SLC25A23, MEGF9, TAX1BP1, UBE2L3, SMURF1, PAFAH1B1, SOX5, SPRED1, PEX26, SLC71A1, MVB12B, PSMC5, DPYD, MACIR, RASA1, AIG1, BCAP31, AHCY, TUBB2B, PIAS4, PHOX2A, RPL30, BCAR1, IMP3, DLC1, WDR6, ALKBH7, STAG3, B4GAT1, GALNT14, TRIO, MGAT1, ZCCHC3, SPINT2, ITGB6, DOLK, SSRP1, AGRN, MAF, PNMT, COX5B, NDUFA10, PRMT8, RPS27A, CCDC88A, PHF13, ISLR2, KLHL12, TTBK1, CLSTN1, FAM135B, MED13, SLITRK5, YWHAZ, KCTD16, PLD3, VGF, APBB1, TGFB1, SPIN4, NRAS, SDHC, UGCG, PFKL, YIPF3, DCHS2, VSTM2L, SLC22A15, TPPP3, WDR13, TMEM163, EPRS1, GLO1, OAZ2, CDH2, THY1, SMIM10L2A, CDIPT, SMIM10L1, GPRIN1, ITPRIPL2, THOC3, SLIT3, GPI, GTF2I, SGCB, SMAD7, MED16, CENPO, POU3F2, MARCHF4, GABRB3, RNF145, KLHL2, SLC16A2, ACTR2, FERRY3, TUBB4B, ASCC3, TRRAP, LPCAT1, COX5A, NCKAP1, MAP4, TMEM233, PCDH7, GMPR2, PHF2, FAHD1, PCDHB13, CRABP1, COG4, DIRAS2, TARS1, NRBP1, ABHD14A, ARF4, RFK, ZC3H3, EEA1, CLIP3, AKAP13, COL18A1, NDUFB11, LUC7L3, CILK1, A2M, ETV5, GPR27, GAL3ST3, MYDGF, RAC1, TMSB4Y, PLXNA1, EDC3, CNTNAP3B, SPRN, TSHZ1, PPP1CA, PLIN2, ZMYND19, KIF1B, MMP17, CCDC184, CYB5B, ALDH9A1, GOPC, CHPF, SLC2A3, CHN2, CNST, PSMB7, MGAT5B, BTBD3, VAV2, ATF4, RBBP5, DPF3, PAG1, TTC9, MRGPRE, MSH4, PEBP1, TRO, RPL26, FLNA, LRCH1, TCEAL5, ORC5, RFLNA, VPS37B, GRIN2B, MSRB1, MARCKSL1, CTNNA1, SYT4, PAIP1, DOCK3, RTL8B, WHRN, RETREG2, NDN, OVCA2, TLNRD1, UBE4A, COX8A, CBX2, CDS2, EPB41, CDKN1C, ELOVL6, LONP1, COX7B, TFDP1, DCC, AACS, GRN, TRIM67, DKK3, ANXA2, CLCN7, NOP53, ZNHIT2, UBXN6, NCS1, PCDHGA1, PEF1, MTFR1L, USP35, GSE1, BRK1, TRIM46, CPTP, ADSS1, HSPB1, PTGES3, GFPT2, CDK5, RPL7A, METTL2A, TMEM271, HSP90B1, ARRDC4, CLPTM1, ENDOD1, CARHSP1, ST8SIA2, CD47, RANGAP1, LMBRD2, FRAS1, SULF2, ARCN1, PTPN9, ROBO2, TM9SF3, SHMT2, RGS16, GPC6, CLSTN3, GPC4, AMIGO1, LRRC1, PRAF2, PLD6, NFIA, METAP1, ID2, STMN1, SFRP2, H2BC21, YWHAQ, CDK5R2, ZSWIM6, RAB8B, TLE1, GNG3, SOX2, ZNRF2, PRPF40B, PRKG1, SEL1L3, HMX1, SAMD14, CUBN, FKBP9, ZNF703, DLST, TRIM24, PRDX5, MAPKAPK5, VSNL1, FMC1, LRP1, NPB, PRPH2, WAC, SDR42E1, PAPSS1, TXN2, ADCY9, DLGAP3, SEMA3F, FAM168A, MRPS21, OCIAD1, GRIK5, LRATD1, ADAM11, ERC1, C14orf132, PPFIBP1, TMEM183A, SAPCD2, SKI, EIF4G2, USP11, GALNT17, HACD3, GNG2, SYNDIG1, PHETA1, HDHD3, TMEM185B, CALM2, LIN7A, HOXA2, CFDP1, FNDC9, ACVR2B, SLC30A10, TUBG1, UBE2N, PSD3, AP3S2, FSCN1, TPM4, GET1, TMEM74, HSPA4, NALF2, SLC44A5, INSYN1, DDIT3, PCDHB10, CRTC1, LAMP1, FAAP100, SLC35F5, SRSF4, COA3, ZNF467, RPL5, MORC2, SLC41A3, ARHGEF17, AHNAK2, TUB, DUSP6, SUMO3, ADPRHL1, SLC25A11, ARL2BP, KCTD10, PGK1, PCDHB12, SEC61A1, BRMS1, CCZ1, LASP1, MCM6, PDIA6, HMGN1, CDIP1, AAR2, TMEM121B, ENTREP2, TRIM58, PRDX4, DBNDD1, KCNA1, NRXN1, UCHL1, OTUB2, PPM1E, LARP4B, MT-CO3, TRMT9B, MYL6, ZBTB9, U2SURP, ACER2, ATL1, FER1L6, SLC26A2, ARL4C, SUSD2, RAB11FIP5, RPS24, RAPGEF6, NECAB2, CLCN6, SFXN3, CGGBP1, GDPD1, ARGLU1, PDIA2, PCDH17, ETNK2, CHRNB2, WSCD2, PCDHB15, PANX1, POMGNT2, BAMBI, NINL, TMEM209, RPL3, ZNF804A, PTPA, DTNA, GFRA3, NBPF20, NANOS1, SELENON, BRD3OS, NDUFB2, SNU13, KRTAP5-2, HNRNPA0, SREBF2, PSMD13, YTHDC2, KDM1A, FUCA1, LRWD1, PITPNA, HDAC4, ARMC9, NSG1, PSEN1, LRFN1, IL17RA, DOCK4, PLA2G15, MT3, ATP6AP1, CNNM2, CEP57L1, CATSPERQ, RBBP4, ABCC5, VANGL1, PRKAR2A, PCBP2, RHOA, NICOL1, F2R, PIM2, HOXB7, MMP24OS, DFFA, PIGT, SNX15, PREX1, FZD8, CXXC4, PKNOX2, TMEM59L, GPT2, FBRS, DPYSL4, CKB, SLC1A5, HDGFL3, MYH9, CYP51A1, PCDHA6, ARPC1A, ARMC5, UBC, NBL1, DGCR2, TRIM28, ARHGAP33, SPTLC2, SYP, TOLLIP, SEMA6A, YWHAH, CRKL, MAP1S, SARM1, ARHGAP12, PFKP, ZC3H8, RMC1, DISP3, RAB2A, CHMP6, ASB13, MCRS1, UROS, GDF11, UBE2Q1, TCEAL1, MCOLN1, P2RX3, PIGZ, TOR1AIP2, DNAJC22, COL4A2, TMEM164, ABCA3, TXNDC16, RTL6, SHQ1, RPL11, ACAT2, PRPH, DCLK1, PMM1, TSPYL1, ACO2, POLR2D, GMDS, CLIC4, MMP15, SCAI, ARL3, RHOB, YIF1A, FBP2, EEF1A1, DCTN1, THSD7B, PKN2, MINDY3, ADD1, MXI1, INHBE, TCTA, MAFK, POU4F2, AKAP9, PAPPA, SSB, PSMD1, SIM1, CLMP, DPYSL3, ANOS1, KDELR2, MAP1LC3A, PLPPR3, NPM1, MAPK3, RTN2, RALB, DHRS1, MAP1LC3B, GALNT8, CERCAM, SCD, MAGEH1, MNX1, HOMER3, SKP1, GYG1, GCAT, NCAN, SEZ6L, ENHO, PIWIL2, RAB11A, TMEM115, LCOR, SLC35A5, GABRA3, CCDC71L, LAPTM4B, TOP6BL, MEDAG, ARHGAP45, DHRS3, RBM5, MAGED2, SH3KBP1, KCNC4, FRA10AC1, FRZB, ELAVL4, EPPK1, LRP11, ZNF627, DDR2, KATNBL1, KCNA6, WNT7B, SST, CADM3, NIPSNAP3A, REXO1, ATP6V0C, ATP6V1C1, MTCH2, PTPN12, GPM6B, VAC14, FAHD2A, EEF1B2, SLC17A8, KCNAB1, CPE, IVNS1ABP, BMP8A, EEIG2, NAP1L3, BEX5, BPNT2, ABHD17A, NRCAM, RCBTB1, SMIM10L2B, RRAGA, KPNA1, PCDH9, TMEM185A, MPZL1, PSMA6, POMZP3, DRGX, AMZ2, PABIR1, SLC45A3, VCPIP1, FSD1, LSS, FRY, NXPH4, PCP4, UBE2J2, TSHZ3, BTBD17, GPC1, GNS, LRRTM3, AP3B2, GADD45G, AREL1, ASPHD2, PNMA6F, PEMT, CD99L2, CIB2, BBS10, RAB10, COPE, RASGRF2, CPNE3, EFHD2, MZT2B, SLC7A5, PTPN3, CARS2, PNN, ABI2, ISL1, PTPRF, RAB6A, KATNAL1, VEGFA, ADAMTS5, CYRIA, CCZ1B, TMUB1, CAPN1, NRP2, IRF2BPL, SERPINE2, DPP10, PPP2R5D, HIP1R, CNR1, PTER, PDIA4, LRRC10B, SLC6A17, YIPF5, SNX3, YWHAE, RNF168, VSTM4, SPPL3, F8A1, LDOC1, NPFF, PRCC, BNC2, SF3A1, WDR54, PTGES, FXYD7, FLOT2, FHOD3, STAU2, PLCL1, SV2C, OGA, LETM1, CLSTN2, SNRNP25, ECHS1, GID8, PRR12, RUSC1, PGLS, PTPRG, CHST12, UNC5C, INA, GSTM2, PTPN18, PNMA1, CREBBP, RPE, ASTN1, GTPBP1, DMTN, RTN1, MT-ND1, EFNB2, FTL, NPIPA9, RNF11, MGST3, ECHDC3, TMEM255B, MED27, MBOAT7, PSMD12, C3orf80, YIF1B, OSBP, NUAK2, POLR2M, EHD1, ST6GALNAC3, GRM3, MOSPD3, XKR7, UBASH3B, SYT11, RNF185, SEPHS2, FXYD6, ATP5MJ, IRX1, MAGED1, EEIG1, SPOCK3, LGMN, RABEP1, FBXO21, MIF, MCUR1, VPS26B, HTATSF1, TRAPPC12, P4HB, FRMD3, STXBP1, CADM4, JAK1, ZDHHC22, DCTN3, TTC9B, SLIT1, DDX5, NECTIN1, XK, AP2M1, PLEKHO2, NOVA1, ATP5F1D, LCMT2, EPN1, UBXN2B, TMEM245, STMN2, CACHD1, NCR3LG1, CKMT1B, ZBTB33, EIF3J, SNF8, TACR2, ZSWIM5, HS3ST2, SYNM, DDRGK1, RAB5B, TRPC4, CALM1, ZCCHC12, WWP2, TMEM117, UBB, C17orf75, RBPMS, HID1, JUN, DHCR7, NTN4, ICAM5, DHCR24, ALG10B, AGO4, VWA1, C1QL4, ZNF8, DSCAM, CHD7, GNG4, ANKMY2, FAM234B, SMPD1, SAMD5, BBLN, DNM3, REEP1, NNAT, MAPK8IP1, RPS28, UQCRQ, TMEM97, FAM241A, PACS1, UCK2, GDF10, RNF123, KAT2B, PSMB1, STC2, IDH1, UBQLN2, NFS1, CHRM4, CCT7, PIGM, PDGFB, CAMK4, SLC25A36, AMFR, CD81, LGI3, SERPINB6, PDE6D, MYEF2, RAB3C, SRP14, GPR162, ABCA2, DRAXIN, BAG6, ARF5, CYSTM1, CHMP1A, TNPO1, CELF3, HTR1B, HSD17B10, POLDIP2, CITED2, PSMD2, ATP6V0E2, RPL9, KCTD3, MYORG, PHF24, POR, PPP2CB, ZNF136, SNCG, SOWAHC, LACC1, LSM14B, MTSS1, SGK1, GLTPD2, ADGRL3, RPS3A, BCAT1, NUMA1, LRRC4C, NRSN2, FARP2, SORL1, BAD, MTHFD2, DUSP4, PPP1R1C, NALF1, PSAP, SFRP1

Column: media-4.xlsx-iGlut_up-Gene_name
Genes (1448): KIF1B, NDUFB2, FBRS, DOLK, NPB, TECR, PGM2L1, CLSTN1, TOLLIP, COXFA4, UNC5C, AMPH, ZFPM1, INSIG1, STAG3, C1orf216, DAP, ZC3H3, IQSEC2, KIFAP3, FZD8, ADO, NRXN1, FAM131B, NIPA1, ACTR1A, STAU2, SLC5A6, AREL1, SNF8, ARPC4, MGST3, NACAD, HDHD3, HIPK3, GANAB, EIF3I, DSTYK, TMEM115, G6PC3, APC, TP53INP2, PDRG1, AKR1C1, DCTN3, RETREG2, ALDH9A1, AP2M1, ARMC5, CHST12, ZSWIM5, CTSD, TACR2, ENTREP3, NUAK2, ACKR1, ZNHIT2, GNG2, RRAGA, SCN2A, PIGT, PRR12, A2M, TUBB2A, TOM1L2, SCD, PARVB, ACAT2, RAP1A, SIGIRR, MCOLN1, HSPB1, ZBTB9, EEIG2, CNNM2, STMN3, FKBP1B, MAGED2, SDK1, UBE2L3, FAIM2, CARS2, HCRT, SHROOM2, POLR2A, NAP1L4, GALNT17, CDS2, TSEN34, FAM120A, SAMM50, ZNF436, TRIM46, PCDHB9, PCDHAC1, RNF103, DNM3, TWF2, SCN2B, NUDT15, LHFPL4, PKM, ACER2, SLC16A2, PIWIL2, DNAJC3, SNN, CCZ1, RFTN1, ATP6V1C1, DISP3, GDPD5, PEF1, BCORL1, SALL2, NDUFB11, DHX9, RANGAP1, TMEM201, LCMT2, ARPC1A, CNDP2, IGSF21, TMEM275, ATP5MJ, MYL12B, MT-ND4L, PIRT, NRXN2, AMIGO1, VAX2, PCSK1N, PTPRF, MAP1S, R3HCC1, CIDEB, UNG, DRC9, KCNC4, DCBLD2, CD63, DHRS1, PSMA6, PNMA6A, SLITRK5, UBE4B, GRN, POMGNT2, PSAP, EBF3, PALM, ASB13, FBP2, UBXN6, OVCA2, DSTN, RTN1, GPR83, SMIM10L2A, TP53I11, SELENON, HACD3, ADD1, FAM171A2, ACOX1, PGLS, GDI1, SHKBP1, TMEM163, RAB2A, ACTR2, CDKN1C, YWHAG, UROS, CLCN7, ASTN1, GUK1, ISYNA1, COX7A2, INA, RAB10, SERPINE2, CHMP6, GNAI2, KLHL11, ARF3, ACTG1, DAGLA, VWA1, FNDC10, COPS4, DLGAP3, PRCC, FAM234B, STARD4, CST3, CRADD, H2BC21, LCOR, AKAP13, MTURN, VAC14, MSRB2, KCND1, FER1L6, FEM1B, WDR33, PPM1G, PAFAH1B2, ATP6V0A1, RTL6, LGI1, ANXA2, ALG10B, TMEM245, NAA38, PLOD1, MCM6, ABHD17A, ADCY9, DDT, ARRDC4, HMGCR, CLEC2L, TUBB4B, AP3S2, PREB, MARVELD1, DBI, PSMD2, SOX2, ZDHHC23, POU4F2, PYGO2, ZNF354C, TPPP3, ADISSP, SPTSSA, EXOC2, GPI, CYSTM1, PRLH, SF3B3, OST4, FKBP9, PAFAH1B3, CHN2, SYT3, SPINT2, P2RX3, ALKBH7, PRKAR1B, YWHAZ, SLC6A17, RAB36, NELFCD, RPN1, GABRA3, CALM3, HSP90AA1, TTC9, DPYSL3, TSPAN17, ZNF85, LAMTOR1, GAL, FLOT2, BTRC, PSD3, MYORG, MARCHF4, PDP1, MVD, PTPN9, DUSP6, PGP, USP11, BBS10, PIGZ, PNPO, LAMP2, AGBL4, HID1, PHLDA3, MCRS1, TMED2, DUSP5, MRPL35, C1QTNF4, CDK5R2, DMTN, MED25, COX6A1, TLN2, EXTL3, HDHD5, ATP6V1E1, CPE, TRIM58, FAHD1, AACS, RAB5B, HSP90B1, MIF, WNT9A, UBE4A, PSMD13, SQLE, PIAS4, SH3PXD2B, ADAM19, PPP1CA, SMIM13, DISP2, WARS2, UBE3C, TMEM9B, UQCR11, MYH9, RNH1, PTBP3, SDHC, CNTNAP1, USP35, SYNGR2, ZBTB33, CNIH1, ONECUT2, ATXN7L3B, RAB27B, ITM2C, NCAN, WDR6, SPCS3, ACAA1, MEDAG, RNF123, RASGEF1C, FN3K, BCAP31, SNRNP25, GALNT10, MT-CO1, IMP3, SVOP, CYB5B, ZER1, ELOVL4, STMN2, RABEP1, AMFR, NDUFB7, F2R, DNAJC15, GLS, ITGA7, POLR2L, LRRC24, GABARAPL2, CHST8, PCDHGA1, SLC30A4, NFS1, YTHDF2, STXBP1, ABLIM3, FDPS, PHETA1, HSPA8, PTRHD1, NRP1, ELAVL4, TPBGL, NISCH, SH3GL1, NRSN2, TMEM183A, PITPNC1, SAP30L, URM1, TMEM233, SRSF2, NKD1, GGT7, HOMER3, NHERF1, CSMD1, RAB3D, PPME1, UQCRC1, SMAP2, PINK1, CTNNBIP1, PTMA, TUBB4A, BAIAP2, NT5DC2, SAMHD1, CHPF, PIK3CD, AP1M1, EIF2A, MANEAL, ZFP1, ATP2A2, SNU13, GMPR2, WDR44, KLHL35, MCUR1, CERCAM, MAP1LC3A, ETNK2, UBA1, MVB12B, COG4, PLPPR3, OGA, RHOA, PPP2CB, RMC1, GSTM2, NTM, CETN2, JUP, CHRNA4, FAF2, ACAT1, WBP2, MTPN, PSMB7, PHOX2A, AKR1C2, ACTB, TSPAN2, IL17RA, HSPA12A, EIF5A, GHRHR, CLCN6, FABP6, SLC8A2, ZFYVE1, VANGL1, SYK, PCDHA2, SHPK, CCDC184, SH3BP5L, ELOVL6, NTRK2, SMC1A, FBXO21, MUL1, LRWD1, MGAT2, PABIR1, VAPB, CD99L2, PI4K2A, DUSP3, TRRAP, TUBB2B, SMPD1, VGF, XTBD1, DPP6, ACOT7, PSMC5, PIN1, ERAP1, LANCL2, GDE1, UQCC1, RNF185, TSPYL4, PCDHGB2, SV2A, PTOV1, RAB1B, NDRG1, TBC1D13, FNDC9, PCDHB15, ITGB6, ATL1, SMG6, RPS6KA1, SSR1, IL13RA1, CTNNA2, LETM1, PIP4K2B, TMEM178B, NCS1, SH3BGRL3, ACP2, PRDX4, CADM3, CCT3, WDR82, MZT2A, RET, CASTOR2, PRRC2B, TRAPPC12, LSS, BTBD17, BCAR1, ACSS2, TELO2, RTCB, NAP1L3, DGCR6L, CHP1, MACIR, S100A10, NRDC, UBE2N, CTXN1, DPYSL4, SEMA6C, FAM234A, AP3B2, CLPTM1, GSTP1, YWHAQ, THY1, VPS37B, ARCN1, HK1, XRCC5, SCRN1, YWHAB, PRPH, PCDHGA11, LGALS8, CSNK2B, LRP11, NEURL1, PAPSS1, PALM2AKAP2, RNF24, TMEM59L, FAM168A, TTC9B, MAGEH1, CDIPT, OCRL, TARBP2, IP6K1, TLCD3B, SPRYD3, KIAA1191, ABHD12, TMUB1, SRXN1, RBPMS, HSD17B10, MAP4, RUSC1, ERV3-1, STX1A, HSPA4, FERRY3, PFKL, PTPN3, KPNA1, TMEM127, RNF168, TDG, SERPINB6, CDIP1, TES, PSMF1, FASN, NENF, MBTPS2, PAQR7, MTCH2, NUDT14, TUBB3, CALM2, SCD5, MRGPRE, RTN4R, PRR36, USP37, PSMD12, SYNGR1, GSK3A, RTN2, CSNK1G1, PIM2, UFD1, CSRP1, MEST, HCFC1, PDZD2, SMIM12, ESYT1, PKIB, DHCR7, CENPB, GFRA3, SLC36A1, TMCC2, BAD, INPP5F, DMAC1, ARHGEF12, RTL8C, AIG1, FDFT1, SEZ6L2, ZDHHC9, SFPQ, PLEKHB2, WFS1, EHD1, KRT8, LACC1, ELOVL2, VEGFB, GNAQ, PLEKHO2, NRAS, ATCAY, YWHAH, DCHS1, NCALD, LPCAT1, PYGB, AGPS, TMEM14A, YIPF5, GPX4, ENO2, MARCHF9, PLXNC1, ANKRD46, FRY, ARHGDIG, MAPK1IP1L, MED16, GALNT16, GPC1, MZT2B, ATP6V0C, SFXN3, GTPBP1, SEMA4C, PGAP4, DCC, REEP5, ERG28, PTMS, CFL1, DUSP2, EDC3, CCNA1, ZNHIT1, CALY, COX7B, MORC2, DEF8, PCDHB13, PNMA1, FKBP8, ABHD14A, ALAS1, PFKP, KDELR2, ATP6V0B, SNX15, RABAC1, UQCRQ, KCNJ12, POLR2F, BNC2, ZDHHC22, ATP8A2, STMN1, TMSB4X, CKB, MGAT1, PDE4DIP, PLD6, REEP1, GNAT3, HNRNPL, CUBN, PRR5, CORO1A, ZNF627, FOXRED1, AP2B1, NHLRC1, AHNAK2, ADSS1, CFC1, UBE2Q1, RGPD2, SPRY4, CD47, RAB11FIP4, TBCB, FTH1, SNX3, H1-10, WDR47, PARD6B, STT3B, CCDC88C, TSPYL1, B3GNT7, NPM2, UBB, COA3, GPD1, SLC22A17, CACNG4, OSBP, ATP5F1B, TPD52, FADS2, PCYOX1L, TMEM229B, TMEM271, OTUB1, BCAM, TMEM131L, RUNX1T1, MPZL1, CRKL, ACHE, DYRK1B, PCDHAC2, HSPA1B, UBQLN2, PPP3R1, TMEM50A, HARS1, XKR7, APLP1, VASH1, ACAD8, EPPK1, DPYSL5, RIMS3, VIM, RBM3, YIF1A, LGMN, ZNF136, EIF4G1, IDH1, RNF145, SMPD3, PGD, RFK, FARP2, ASPHD2, NICOL1, ORAI3, ANKRD40, NIPSNAP3A, SURF4, EIF4G2, FUCA1, MAPT, CAT, DHCR24, GFRA2, AP2S1, LDAF1, PRADC1, SOD1, TMEM35A, TEX261, NPDC1, TMSB4Y, SDR42E1, RAB11FIP5, TAPT1, ARF1, TUBA1A, DCTN1, ASB1, GAS7, PRDX2, C1QBP, VPS26B, XXYLT1, DSCAM, GAS6, TMEM164, AHCY, FAAP100, TFDP1, C20orf96, MYL6, KCTD16, ACO2, SKI, FRMD3, YIPF3, RNASEK, CRTC1, SLC25A29, ZZEF1, ETV5, TUBG1, NICN1, MT-CYB, GPRIN1, TTBK1, PRDX5, LRFN4, ARHGEF17, CAMK4, MT1F, CIB2, APBB1, PEMT, RPSA, SLC26A2, ARF5, HOXD1, ATP5F1E, UBC, DRGX, ITPK1, ALG9, UBL4A, MTOR, IMPDH1, DKK3, ARL8A, SPRN, FGF13, VPS18, MAP3K13, TUBA1B, FXYD7, HDAC4, SVIP, EIF4A1, HMGCS1, PCBP2, CBX5, ERC1, ZNF451, ANKRD34A, KCNA1, CPTP, LDOC1, ADGRL3, MEGF9, REEP2, RAB9B, SLC71A1, COQ4, CCDC3, OAZ2, BEAN1, PIGQ, YWHAE, KCNA3, COPE, PCYT2, REXO1, TRIM28, ZNF835, DCHS2, MAP1LC3B, PMM1, TNFSF9, NNAT, ATOX1, ECHS1, NME2, GAPDH, CHRM4, PTPN18, MT-ND6, PCDHB10, PAQR9, PXYLP1, MAGEE1, LRFN1, SUSD2, GCAT, LGALS3BP, TMX4, MARCHF2, UCHL1, CYB5R1, SNX12, ENDOD1, ADAM11, NEURL1B, PDE6D, SLC2A3, MDGA1, P4HB, EFHD2, MARCKSL1, FAM217B, RAB11A, AJM1, MAPK3, SYNJ1, PSEN1, SHISA4, LHFPL6, ITPA, CATSPERQ, KCNK10, ADIPOR1, MMP24OS, NPFF, MPDU1, SOWAHC, VSTM4, PDGFB, ARHGAP17, UBE2D4, MARCKS, RETREG3, TMEM74, NTRK3, PELI1, RAPH1, RTL8A, RABIF, TANGO6, VWA5B2, DERL1, SLC41A3, ZNF467, SYT1, HPS6, BBLN, ARRB1, ARL3, ATP6V0E2, COX8A, ITGA3, PDIA4, RASEF, TMEM255B, GDF11, ODC1, MLLT11, GNB1, SEMA3F, OR6Y1, ALDOA, PCDHGB7, RAB6A, GRIK5, NKIRAS2, CYP51A1, ZDHHC5, WNT7B, ARF4, MYDGF, KLHDC3, BPNT2, MPPED2, PITPNA, KCNAB1, MSRB1, BMP8A, SLC25A23, ARMH3, DYNC2I2, RIC8A, ZNF776, RANBP6, TPI1, TECPR2, ABLIM1, DYNC1I1, TRPV2, SMPD4, BACE1, NPLOC4, DCAF7, GPAA1, KCTD10, SLC4A3, HGSNAT, MT-ND3, YIF1B, SIAE, PLCXD2, DDAH1, HSPA5, CD81, PANX1, FNDC4, PGK1, TMEM121B, MED13, SPTLC2, SYT11, SREBF2, ACTR8, ATP5PD, GOT2, MAPK8IP1, GET1, TMEM209, RTL8B, UBE2Z, SCAF1, MAN2B2, TLNRD1, UBE2S, KIFBP, NDN, PSMB4, RAB5C, ATP5F1C, TRAK2, FSCN1, SPRED1, PLCB3, NBL1, BIK, PRKAR2A, CACFD1, RALGDS, VCPIP1, ZNF738, WWP2, GLT1D1, JAK1, PSMB5, RPS28, PDLIM4, CACHD1, MINDY3, MTA3, ZBTB7C, C2CD4C, ARL6IP1, TUBB, ZNF626, ZNF778, SGCB, TAGLN3, CNPPD1, MCRIP1, AP1G1, PELI2, ISL1, ATP6AP1, PAFAH1B1, PPP1R2, SLC9A9, DGCR2, AGRN, CDC42, CD24, CNTN2, CGGBP1, GRINA, LGI2, DLL3, MAPK8IP2, CSDC2, GID8, CARHSP1, NLN, ARFGAP2, MOSPD3, SLC9A1, PRPH2, EML4, PRKG1, ARHGAP22, TMEM185A, RTN4RL1, PTGES, PLA2G15, CUL7, POLR2M, SARM1, TUBB6, ST8SIA3, NANOS1, TMEM132D, ABCA3, LYPLA2, PDXP, POLDIP2, GLTPD2, TVP23A, GMDS, TM9SF3, GPM6B, EPM2AIP1, SUFU, PEBP1, PDIA6, BAALC, DNHD1, CHD9, SMIM14, PSMD1, KXD1, LSM11, NCDN, PCDH1, HMOX1, DHX57, TMEM117, DPYSL2, ALDH4A1, UBASH3B, VPS9D1, RHBDD2, COX5A, GNAO1, TRIM67, CKMT1B, PSME3, GNB2, DLST, CLIP3, DAD1, SPOCK3, NAB2, NT5DC1, CAPN1, VSTM2L, MED27, PPM1E, LRRC10B, GTF2I, TMCC3, BROX, CDH4, KLHDC8A, RALB, CILK1, CSK, CRIP2, SYP, CDH2, TLE1, GNS, ATP13A2, CPNE2, BSG, AURKAIP1, LAMP1, RAB3C, TMEM169, COPS9, BRK1, SELENOW, TCTA, ISL2, CALR, SHISA7, CHRM2, MMP15, FTL, SHQ1, SELENOI, NECAB2, KLHL12, SLC30A10, DYNLL1, CLSTN3, SEC61A1, FAAH, TMEM151A, PHF13, BZW1, SYNGR3, ZCCHC12, TMEM170B, POMGNT1, COX5B, NPTX1, SPPL3, SNCG, WDR13, GLO1, MAPK1, ARL6IP5, MYD88, CNP, ZNRF2, MT-ND1, SNX29, SNRPN, SUMO3, EPN1, BAMBI, ORC5, SMCR8, AKAP11, TRIM36, MKNK2, BRMS1, MT-ND4, CYP4X1, RAC1, PRAF2, SEMA4F, WNT10B, RAMP2, TALDO1, BLOC1S3, PTGES3, CLDN6, PHC2, SLC25A11, SELENOF, MDH2, LGI3, TMEM51, TMEM167A, SERPINI1, NRBP1, ECHDC3, GPR85, HNRNPA0, ENHO, PACS1, VCP, PTPRG, LMBRD2, PLBD2, COMTD1, C3orf70, PAG1, SMIM10L2B, PLEKHB1, ASCC3, ANXA6, SLC35A5, GNG3, GYG1, CCT7, MRPL41, NGRN, CDC42EP4, RTN3, SLC61A1, CAND1, PCYOX1, WDTC1, CANT1, MT3, PPP1R37, SLC35A4, GPR27, PRKAR1A, SEL1L3, UBE2J2, CPNE3, TOR1AIP2, DCP2, SMIM10L1, UBFD1, TTBK2, RAB3B, SMURF1, ARL2BP, ZFP3, EOLA2, POR, SAC3D1, WDR83OS, POM121, DBN1, ADD2, ARMC9, ISLR2, TOP6BL, ENTREP2, PSMB1, XK, SLC25A44, NOMO1, GABRB3, RNF11, NCR3LG1, TAGLN2, RFX3, MSC, NDUFS5, SCRN3, MSMO1, DCLK1, FSD1, CDK14, NKAIN3, CDK5, MBD3, SKP1, MSANTD1, RTN4, PCDHB12, SKOR2, RRAGC, CACNB3, MT-ND5, SLC60A1, SYNM, RAP1GAP, SCAND1, PCDHB11, UQCRFS1, TRO, PGAM1, CHMP1A, MMP24, BCAR3, TUFM, STS, LASP1NB, AP2A1, WDR54, SLC27A4, PPP1R1C, PLD3, COL6A1, SLC1A4, C1orf122, SYT7, PNMT, TCEAL1, DBNDD1, TMEM160, CAB39L, EGLN2, C14orf132, CALM1, PTPA, PJA2, HPCAL1, MAPRE1, DNAJA4, SLC35B2, AAR2, GPR75, NRGN, ZC3HAV1, SLIT1, ATP6V0D1, KCNA6, ATP6V1B2, DNAJC11, ME1, DCTN5, MAGED1, TRIM2, EXOC6B, RHOB, TXN2, FBXL18, BRD3OS, KRABD3, ANKRD55, SLC30A1, FXYD6, TPM3, RBM34, SLC38A12, RIMKLA, MGAT4C, SAMD14, GPR162, PHF24, PCDHA6, GALNT8, STX7, SEPHS2, OTUB2, GPX1, PCDHGC3, CNST, CMPK1, PRKCA, UQCR10, LASP1, VPS25, SRI, TXN, PPIB, RBBP5, ARHGAP45, FMC1, TMEM185B, RAB8B, KLC1, PCDHA11, TMEM97, PIGM, CYRIA, B4GALT5, KLHL9, CHLSN, SLC45A3, PPP2R5D, TIMM10B, B4GAT1, EDC4, MGAT5B, ARL2, CHPF2, RAB6B, SPNS1, CLTC, JRK, DNAJC18, SPRY2, MT-CO3, MRFAP1, ZYG11B, POMZP3, CHRNB2, MTFR1L, CIDEA, MINDY1, BAG6, KBTBD6, TLX1, KATNAL1, TUBGCP2, GAL3ST3, MBOAT7, ARHGDIA, KLHL22, CREBBP, ATP5F1D, DYRK3, SF3A1, CENPO, CERS6
